Paper: PMC6177255
Source: Rummagene, which extracts columns of genes from supplementary tables. Genes are given as human symbols even where the study used another organism, and not in the table's order.

Column: elife-36045-supp1.docx-1-Gene_Symbol
Caption: RNA (gRNA) sequences designed to target the transcription start site of ROCK1 or CDH1 (**Supplementary file 1**)  Supplementary tables.(1) Table 1 displays guide RNA sequences used for CRISPRi knockdown. (2) Table 2 outlines primer sequences used for gene expression analysis by quantitative PCR. (3) Table 3 shows gene targets and primer sequences used for the Fluidigm 96.96 array gene expression analysis
Genes (6): ROCK1 NANOG SOX2 POU5F1 CDH1 SOX9

Column: elife-36045-supp1.docx-2-Gene_Symbol
Genes (92): MYC TBXT ITGA2 ROCK1 MYH9 UBC EPHA3 ITGA5 JUP MYL12A HES1 PTK2 ITGB1 PCDH8 EGF SNAI2 EGFR FGFR2 EPHB2 CDX2 JUN AFP CTNNB1 CTNNA1 EPHA4 PCDH1 ROCK2 MYL9 BMP4 CHRD FGF8 DAPK3 NOTCH4 DKK1 CDH3 ITGA6 NOTCH2 SNAI1 FGFR1 PAX6 WNT11 DLL1 WNT2 CDH1 WNT5A NES SMAD1 CER1 EOMES FGF4 ITGB2 FOS FGFR4 EPHA2 ACTA2 LEF1 GATA4 INHBA GJA1 GATA6 BMP7 EFNB2 EPHB4 POU5F1 ACTB GJC1 ITGA1 NODAL WNT3 SOX17 LEFTY1 TGFB1 NANOG CDH2 TGFB2 NOTCH1 ITGB3 CREB1 DKK2 MYH10 SMAD2 ITGA4 SOX2 MAPK8 EPCAM EFNA5 RHOA MYL12B NOTCH3 MESP1 ITGA3 FGFR3
